Source: Rummagene, which extracts columns of genes from supplementary tables. Genes are given as human symbols even where the study used another organism, and not in the table's order.

Genes (188): HSPA5, CCNA2, PARP1, VEGFA, RHOA, NF1, HSF1, HAVCR2, SIRT1, HMGA2, RAD50, NFE2L2, LMNB1, IL2RA, CCN6, CTNNB1, HSPA1A, BRAF, G6PD, PRKCA, HSPA4, NF2, RSL1D1, IL1B, AKT3, CDC42, IGF1, E2F1, CDKN2B, PIK3CD, RPA1, NOTCH1, TGFB1, FANCD2, CDKN2A, CDK2, HIRA, IL1A, PIK3CG, TERT, GPX1, BRCA2, POT1, MAPK3, SOD1, SQSTM1, MAP2K6, VIM, XPO1, CHEK2, MAPK10, THBS1, PTEN, HSPA8, MAP2K3, IFI16, ADA, ATM, PIK3R1, RGN, TFRC, KIT, BRCA1, SP1, FAS, ID1, FCGR3A, EGF, UBN1, MAPK8, CYCS, DNMT1, CASP3, PHB1, CDK1, PRKAA2, MAPK14, EZH2, BCL2L1, PIK3CA, STAT1, CDKN1A, LMNA, CAV1, ASF1A, IFNG, PRKCD, IGFBP7, CDK4, CREG2, NBN, JAK2, PALB2, MRE11, H2AX, RBP1, APP, BCL2, STAT3, SERPINE1, SMARCB1, MAPK11, MAPK1, PML, TLR4, EGFR, CXCL8, HRAS, ABL1, MTOR, CDK6, RAF1, MAP2K1, CIP2A, BMI1, CDKN1B, PRKAA1, NFKB1, ABCA1, CDH1, SOD2, CSNK2A1, GSK3B, IL6, RPS27A, MYC, CRABP2, HMGA1, HMOX1, RAG1, IFNB1, RAG2, RAD51, PCNA, CFLAR, TERF2, KAT5, MDM2, WRN, RELA, CREG1, CGAS, GLB1, ATR, CD44, KRAS, BAX, HIF1A, MSH2, CCL2, IGF1R, IL2, SIRT6, UBC, JUN, PRNP, MEN1, HMGB1, CCN3, NPM1, SRC, PTK2, PGR, CREBBP, CCND1, RB1, EP300, TP53, TXN, YAP1, CCN2, MAP2K4, CHEK1, ESR1, ETS1, CCN4, CCN1, TNF, FOS, MAPK9, LIMS1, PTGS2, NR3C1, ERBB2, AKT1, TP53BP1, CASP8, BRIP1
Column: Table_3.XLSX-Phenotypes-Genecards_cellular_senescence_-Relevance_score_10

Genes (394): TERT, PGR, SCN2A, CYP2C9, EDN1, TIMP1, PON1, FN1, SNCA, ABCC8, MET, GLA, FGFR3, MSH2, CD79A, NR4A2, PTEN, MMP1, HFE, ATM, MKI67, VEGFA, CYP3A5, PDGFRB, CRYAB, ESR2, PLAU, CTLA4, PTGS2, KCNJ11, IFNA1, TYMS, XRCC1, ALB, ERCC1, NOS2, HLA-DRB1, SPP1, NOS3, IL6, PTPN22, IRS1, GSTP1, FGF2, COL2A1, EPHA2, MTHFR, NR3C2, CDK4, FOXO3, GNAS, MFSD8, ABCA4, APOE, FLT3, HNF1A, ACAN, CYP17A1, TIMP3, MYH7, ACE, FSCN2, SELP, NPPA, INS, PLAT, CYP2D6, HMCN1, HP, BCHE, GHRL, CFB, GAPDH, CDKN2A, ERCC6, NRAS, CSF3, CLU, CDKN1A, DRD2, FBLN5, CDKL5, BLM, KCNH2, SELE, IL2RA, IL1B, IGF1R, TSHR, TNNT2, RETN, THBS1, CCND1, MMP13, TGFBR2, PRNP, AFP, BGLAP, WT1, PMS2, NPC1, NFKB1, CALCA, PRL, FGFR1, PARP1, CNGA3, LEPR, GFAP, KRAS, REN, HLA-C, NLRP3, CAT, BCL2, IL1RN, FTO, SIRT6, CYP2C19, HLA-DQA1, CDH1, CP, DES, SDHB, CASP3, GH1, CCL2, FAS, MTOR, GBA1, ERCC2, BRCA1, IL4, TCF7L2, CRYAA, GHR, NAT2, TH, TGFB2, ATXN2, SCN5A, CFHR3, PPARGC1A, BDNF, HMGCR, COL1A1, BRAF, LPL, ERBB2, SHBG, KLK3, MBL2, RHO, NFE2L2, ADH1C, HTR2A, MYOC, ENG, CCR5, TARDBP, TNFSF11, SLC6A3, GAA, GLB1, TP53, XPC, APP, SMPD1, HLA-DQB1, HMOX1, PARK7, PTCH1, AGTR1, FOXP3, IGF2, LIPC, SOD1, AGER, PSEN1, VKORC1, BACE1, BBS10, DRD4, GPT, POMC, GSTM1, SLC6A4, B2M, TF, TNFRSF11B, APOA1, NAGLU, STAT3, WRN, SIRT1, IGFBP2, MMP9, GCK, CDKN1B, VCAM1, MAPK1, BAX, RAD51C, ICAM1, TLR4, PDGFRA, CFI, VHL, F2, GABRG2, MYBPC3, CYP1A2, PRPH2, CFHR1, NAMPT, ALPL, MT-ND1, ANGPT2, TPP1, CST3, BEST1, RPE65, TGFBR1, BMP6, KCNQ2, MMP2, GNRH1, SERPINF1, SOD2, ATRIP, HNF1B, F3, COMT, LDLR, PIK3CA, IGFBP1, USH2A, CTNNB1, HTT, KIT, ARMS2, CFTR, MTR, ESR1, VWF, DICER1, GSTT1, ADIPOQ, SST, INSR, LTA, F5, MSH6, EGFR, UCP2, IL2, CYP1A1, COL1A2, JAK2, TREM2, NPM1, NF1, MMP3, ABCB1, FMR1, DMD, TLR2, SERPINA1, ACHE, MECP2, NTRK1, FLT1, NPPB, SCN1B, KCNQ1, IFNG, CX3CR1, CFH, AKT1, MPO, CHEK2, TTN, IL13, SLC17A5, EXOSC2, PPARG, LMNA, NR3C1, HNF4A, FBN1, RB1, BRIP1, TNFRSF1A, MLH1, REST, BMP2, CHAT, NOD2, IDH1, CTSD, TLR3, CYP3A4, MDM2, CAV1, CXCL8, IGFBP3, RET, SERPINA3, MBP, SERPINC1, HIF1A, SCN1A, NGF, VIM, ELN, ERCC4, AGT, RECQL4, DRD3, OGG1, CD36, SMAD4, TGFB1, IGF1, HBB, PTPN11, KL, GRIN2B, GJB2, CYP19A1, IFIH1, TREX1, SIRT3, NOTCH3, HLA-A, KDR, ADRB2, HRAS, NPY, NBN, RAD51, FOXO1, UGT1A1, SLC2A1, CD40LG, MUTYH, PALB2, CACNA1A, LEP, VDR, EGF, PCNA, ATXN3, SERPINE1, CNR1, C11orf65, APC, CETP, TTR, GGT1, IL18, TBP, POLG, C9orf72, PSAP, C2, MEN1, HTRA1, MYC, LRRK2, PPT1, ABCA1, TP63, BRCA2, IL1A, APOB, TFAM, C3, VCP, HLA-B, PRKN, CRP, GRN, TNF, PSEN2, AR, IL17A, IL10, NTRK2, GALC, DNMT3A, CYP1B1, MAPT, EPO
Column: Table_3.XLSX-Phenotypes-Genecards_aging_-Relevance_score_10

Genes (502): BGLAP, DNMT3A, PLAT, GSTT1, CCNA2, FGFR3, ENG, CTLA4, LRRK2, TF, MSH2, COL2A1, GLA, RB1, RPE65, GSK3B, PALB2, TERT, ABCB1, ATR, APOB, SCN2A, PIK3CG, CX3CR1, CREG1, FGFR1, BMP2, COMT, LIMS1, TNFRSF1A, CACNA1A, MAPK9, LEPR, EDN1, IFNG, CNGA3, CALCA, NAGLU, FCGR3A, NPC1, IL4, SQSTM1, CDKL5, PRL, MAPK3, TLR4, BMP6, MFSD8, TXN, CYCS, TP63, SDHB, RHOA, CST3, ESR1, BCL2, AKT1, ERCC6, AGTR1, NPPA, HTT, TIMP3, BEST1, E2F1, CDKN1B, GCK, CYP1A2, MBL2, CCN4, RBP1, MAPK11, FMR1, KCNQ2, NR4A2, KDR, DRD4, IDH1, EZH2, ERCC4, ABCA1, TGFB2, AGT, MTHFR, HLA-DQA1, SERPINA1, LMNA, MAPK14, C9orf72, PARK7, GNRH1, CFB, RSL1D1, RAD51, IRS1, PDGFRA, SST, TP53, UBC, BCL2L1, MAPK1, IGFBP3, NPPB, NOS3, HSPA4, LIPC, PIK3CA, EXOSC2, SIRT1, FTO, MAP2K4, HTR2A, ACE, GAPDH, WRN, GJB2, B2M, LPL, RAD51C, SERPINA3, KCNJ11, GABRG2, IFI16, CASP8, EPHA2, REST, FSCN2, DMD, PTCH1, STAT3, POLG, CFTR, SOD1, NOTCH3, SERPINE1, HMCN1, RAF1, ADH1C, ATXN2, MMP2, STAT1, NLRP3, HMOX1, HSPA8, TYMS, NOD2, VWF, MPO, ICAM1, CRP, ACHE, KRAS, PSEN2, GH1, PRKCD, MAPK10, LDLR, ARMS2, KL, MAP2K3, CD36, PTK2, CP, CCN1, CFLAR, CHAT, HIF1A, GSTM1, SLC2A1, CLU, PRKCA, GHR, SP1, AFP, GLB1, AKT3, HP, IL13, GALC, INSR, INS, NFE2L2, MAPK8, PCNA, KLK3, TGFBR1, CCN2, IL1A, MRE11, FGF2, BRCA1, HIRA, REN, IFIH1, PSAP, TPP1, VDR, MT-ND1, GHRL, F5, TNNT2, IL1B, EGF, IGF2, SCN5A, CHEK1, ATXN3, MAP2K6, TIMP1, UGT1A1, MTOR, HLA-A, PTGS2, MKI67, GBA1, RGN, MBP, MYBPC3, PHB1, TREM2, UCP2, USH2A, FLT3, SLC6A3, PRPH2, HNF1B, IFNA1, ACAN, SCN1A, MET, BCHE, KAT5, BAX, DRD2, PRKN, CAV1, CHEK2, RPS27A, NGF, KCNQ1, PTPN11, HMGCR, HLA-DRB1, EGFR, PIK3R1, CFH, BRCA2, TCF7L2, CTNNB1, MMP1, ABCC8, ATM, F3, CAT, PRNP, GGT1, POMC, CGAS, MSH6, GAA, APOA1, CRYAB, NFKB1, NTRK1, ADA, FAS, MYOC, CSNK2A1, CFHR3, TTR, NOTCH1, IL2RA, CDH1, ABCA4, IL6, ELN, IL18, C2, SLC17A5, CCL2, JAK2, SERPINF1, HMGB1, EPO, PGR, ERBB2, BMI1, TARDBP, RECQL4, PPT1, SMAD4, ID1, BACE1, TLR2, MYH7, LTA, RAG1, SCN1B, YAP1, NAMPT, RET, FOXP3, DNMT1, DRD3, ATRIP, SRC, ALPL, CD40LG, IGF1, VCAM1, SLC6A4, THBS1, HRAS, PSEN1, CCN3, AR, IL17A, PMS2, IGFBP1, FOXO1, CYP17A1, CCND1, VHL, CDC42, APOE, KIT, TBP, GPX1, SERPINC1, ADIPOQ, MMP3, OGG1, UBN1, ERCC2, PRKAA2, PPARG, GRN, CDK6, CYP3A4, MYC, CCR5, EP300, CFHR1, XPO1, GSTP1, GNAS, TGFB1, RAD50, PON1, COL1A1, GFAP, NPM1, HNF1A, CRABP2, H2AX, SNCA, CNR1, CYP1B1, POT1, C3, MEN1, NTRK2, SPP1, IGFBP2, SMPD1, CYP2C9, APP, HAVCR2, HNF4A, CXCL8, G6PD, SHBG, CYP2D6, BDNF, MLH1, PRKAA1, TREX1, HSPA5, CRYAA, RETN, NAT2, MDM2, BBS10, ADRB2, TFAM, MECP2, NF2, SELP, CDKN2A, PLAU, TLR3, MMP9, TTN, PTEN, HMGA2, CYP2C19, F2, CASP3, SELE, XPC, CCN6, FOS, CDK1, SIRT3, DES, CREBBP, AGER, HLA-C, TFRC, CDK4, NR3C2, NOS2, FBLN5, ANGPT2, VKORC1, LMNB1, IL10, FN1, GRIN2B, ERCC1, PARP1, RHO, PPARGC1A, APC, HBB, NF1, CDKN2B, FBN1, ABL1, CD44, MAP2K1, BRAF, RELA, IGF1R, HSF1, DICER1, SIRT6, MTR, HFE, MMP13, FANCD2, NBN, NPY, RPA1, CSF3, CIP2A, BRIP1, HLA-B, ASF1A, KCNH2, CDK2, MAPT, COL1A2, CREG2, CYP1A1, CYP3A5, XRCC1, NRAS, HLA-DQB1, C11orf65, JUN, GPT, BLM, SMARCB1, WT1, HTRA1, RAG2, CD79A, IFNB1, VIM, CFI, VCP, ESR2, NR3C1, VEGFA, HMGA1, TH, TERF2, CDKN1A, IL1RN, IGFBP7, ETS1, TGFBR2, HSPA1A, LEP, SOD2, TSHR, TNF, FLT1, PML, PTPN22, PDGFRB, FOXO3, TNFRSF11B, TP53BP1, IL2, ALB, TNFSF11, CETP, CTSD, CYP19A1, PIK3CD, MUTYH
Column: Table_3.XLSX-Phenotypes-All_Targets_of_phenotypes

Genes (135): CCR5, MPO, PIK3CD, TERT, RAF1, CHEK2, CYP17A1, IL2, IGF1R, CFB, ALPL, CETP, TTR, PSEN2, MMP9, MAPK3, NOS3, CCND1, PRKCA, F3, SHBG, GSTP1, SLC6A4, TP53, MDM2, PTPN11, LRRK2, JAK2, AR, DRD2, HTR2A, DRD4, ERBB2, PARP1, ACHE, VCP, TGFBR1, AKT1, ESR2, NOS2, KCNQ1, CYP1A1, PSEN1, CFTR, FGFR1, GCK, RELA, MAPK1, APP, ICAM1, BCHE, MMP1, FTO, MAPK14, PPARG, G6PD, SELE, TGFBR2, CNR1, VHL, ABCB1, NR3C1, CYP1A2, SNCA, HMOX1, EP300, TNF, IL6, PTGS2, KDR, STAT3, PDGFRA, VDR, ADH1C, NTRK1, IGFBP3, HTT, EGFR, BMP2, GSK3B, CDK4, DNMT3A, BCL2, ACE, SOD2, MAPK8, HNF4A, MAPK10, MAP2K1, HMGCR, SELP, ADA, PIK3CG, ABL1, SERPINA1, CYP1B1, TNFRSF1A, PDGFRB, SRC, BACE1, ALB, CTNNB1, CYP19A1, CASP3, NAMPT, KCNH2, MMP2, MMP3, PRKCD, FLT3, ADRB2, MTOR, FLT1, AGTR1, RHOA, HSPA8, KIT, NFE2L2, ESR1, NR3C2, REN, PIK3CA, PRKAA1, BRAF, MET, CYP2D6, CASP8, CYP2C9, F2, TLR4, CREBBP, PLAU, RET, CTSD, SLC6A3
Column: Table_4.XLSX-Supplementary_Table_4-name; Table_4.XLSX-Supplementary_Table_4-shared_name

Genes (119): ACHE, TNFRSF1A, ABL1, CREBBP, CTNNB1, HTT, CYP1B1, CASP3, GSTP1, TGFBR2, IL6, NTRK1, DUSP16, SHBG, BCL2, MAPK1, PRKAA1, RELA, CYP2D6, CYP2C9, CYP1A1, KCNQ1, IL2, AGTR1, SLC6A4, TGFBR1, PSEN2, GCK, HTR2A, AR, BRAF, SRC, TTR, TERT, ACE, MMP1, CYP19A1, PPARG, PDGFRB, HSPA8, PSEN1, KDR, TP53, PTPN11, KCNH2, MMP2, MDM2, FLT1, CFTR, PTGS2, PIK3CD, CASP8, BCHE, CYP1A2, NR3C2, PARP1, AKT1, BACE1, CTSD, DRD2, ADRB2, ESR2, ERBB2, TLR4, CYP17A1, SNCA, ALB, IGF1R, ESR1, SLC6A3, JAK2, SELE, F3, HMGCR, EP300, CHEK2, REN, PRKCD, APP, MTOR, TNF, NOS2, NFE2L2, MAPK8, PIK3CA, VCP, PIK3CG, KIT, CDK4, FLT3, NOS3, SELP, MPO, RAF1, MAPK14, ICAM1, GSK3B, G6PD, MMP3, EGFR, PRKCA, IGFBP3, DRD4, MMP9, MAPK3, STAT3, HMOX1, PDGFRA, F2, CNR1, RHOA, MAP2K1, SERPINA1, LRRK2, CCND1, MET, HNF4A, FGFR1, NR3C1
Column: Table_5.XLSX-PPI-name; Table_5.XLSX-PPI-shared_name

Paper: PMC11251962 (part 2 of 2)
